Paper: PMC2880289
Source: Rummagene, which extracts columns of genes from supplementary tables. Genes are given as human symbols even where the study used another organism, and not in the table's order.

Column: 1752-0509-4-67-S7.XLS-Sheet1-Additional_File_7_-_List_of_974_multiple_concerted_disruption_MCD_analysis_genes
Caption: 0.3% of the time. Thus, using this threshold of at least one MCD event, 9**7**  Additional file 7List of 974 multiple concerted disruption (MCD) analysis genes. A list of the 974 genes exhibiting MCD in at least one sample. The predominant status is listed next to each gene  Click here for file
Genes (957): ZFR ZNF501 FLT3 OSBPL10 AIFM2 SRD5A1 SP100 ZNF621 ACAA1 RAB29 EHHADH PTEN MAOA TIMP4 ALDH3A1 TMEM25 OFD1 FAM110A CTDSPL NFATC2 NRG1 ESRP1 TNS4 GNA15 PDK4 JPH1 SLX9 SRGN ZNF32 SULT2B1 PCDHB3 ZDHHC3 STX2 CDKN1C GBP4 SLC35B3 NALCN TAF13 TWF2 RASSF1 KIFC3 SCGB1D2 SLC2A3 FOXQ1 GCHFR ESYT3 LLGL2 LMNA RASGEF1A RIPOR1 CEMIP SIGMAR1 KLHL28 ZBTB48 SNRPN USP16 MGMT RAB34 RBBP4 PTPN12 NCKIPSD ASAP3 PID1 NFIC GPRASP3 HOXB7 FLRT3 FAIM KDM4B CD58 PIK3R1 PALM2AKAP2 GJB2 GTSF1 HOXA9 ETNK2 HOXC10 SERPINB8 SRI HOXB4 SRBD1 ADCY3 MMGT1 DCDC2 MBTD1 SPDEF CSF3 NDUFAF2 LDLR GFRA3 PIN1 SH2D2A SORBS2 ZNF585A B3GNT3 NPTX2 FBXL14 HOXB6 HOXA13 TFDP2 GDF9 FGF12 KRT7 POMT1 NBL1 PAM COL4A6 AUTS2 SLC44A3 TBC1D14 IFIT3 MAPK8 PIGB RARRES1 GASK1B PTPRM SYCP2 ZDHHC4 PAQR7 ROPN1 TNFRSF10D DLX5 DNMT3B ATP10D TSPAN1 WLS EVA1C ECI2 ZC3HAV1 SLC25A43 BSCL2 ZBTB16 EREG ENOSF1 LHPP TMEM41A LYAR TUBB6 CTSK FBN2 GGT7 NFATC1 WIPF1 FOXF2 MZT2B WRAP73 MRPL43 PLOD1 RNF144A ADAM8 SORD CLSTN2 DNAJC15 HPS3 SDC3 TRRAP TRPV6 NFKBIB CALD1 RRAGD CCNA1 CAB39L PER1 RAB18 DRD2 SYNE3 EFNB3 HK2 CTNNAL1 ELL2 DIPK1B PTPRR DENND2D SH3BP5 KHNYN SPRR1A ENTPD3 TCP11L1 IL6ST ARHGDIB PCDHB7 LMCD1 AP2S1 RAET1E CHST2 SCAP ZBED2 SYCP1 LAMB3 ELAVL2 IRS2 SLC25A39 ANXA1 BNIP2 CCNDBP1 MEPCE TRAM1 H3C4 FPR1 LACTB2 RBP1 RANBP1 PNKD CYP27B1 SLC44A5 GDA CHSY1 SEPTIN3 ADPRH CNTNAP2 ABCC4 MC1R POFUT4 CCND1 ZZEF1 REL PGAM5 CHKB TLCD3A UBXN8 TTC3 CDO1 BRCA2 CLEC7A TMEM42 DUSP22 NIPSNAP1 GARNL3 NR1D2 CBR1 SLC15A3 PON3 AGPAT4 SLIT2 ADARB1 PCDHB4 MAN1A2 NUP98 RCAN1 HLA-DMB SLC12A8 LCORL C1orf21 OAT WNT11 MORC4 SOCS2 KLHDC8B KRT4 ITGA10 KRT80 HENMT1 HS3ST3A1 EDNRB PACSIN1 FHIT ABTB3 CCNJ MXRA7 TCEAL9 CTHRC1 SPESP1 ATRN DGKI MME ILDR1 GBP1 NANOS1 BLMH COL4A2 TM4SF1 FAM117A PTGFRN PDE8A ATXN10 SPG7 SLC75A1 NEK6 MCOLN3 MYLK STXBP6 CTNND2 LAMA1 DAPP1 MRPL52 ISL2 PLCD1 ABHD2 HOXB5 B3GALNT1 UBE2L6 EPHA2 BMP7 MYRIP SLC25A22 DDAH1 CARD10 ITPA GLUD2 ARHGEF7 SMCO4 TFF3 MEST LACC1 SLC29A3 CBS CES1 IMPACT SEC62 HPCAL1 HOXB3 TMEM121 CAMK4 UCP2 ELF4 ARHGAP8 CTNNBL1 APOL6 RGS7 RAB5IF BHLHE41 DGKA TENT5B PCGF5 CASP1 RERG RAB5C PML SLC16A4 SLC27A2 ZDHHC11 PITPNA TMEM80 NUMA1 DCAKD COPA B3GLCT SIDT1 PGGT1B SOX15 BFSP1 DOK7 COL11A1 TRAM1L1 COL21A1 PKP4 SAMHD1 ERBB4 DAB2IP TMOD2 ELK3 MESP1 POGZ ETV1 EHD2 MAP3K7CL GSPT2 HECTD2 TMEM144 PXK SETD9 MIEF2 RRM2 ASPA GABRP SSPN ITGBL1 KCNS1 RMND5B BTN3A2 PPP4R4 FMOD MKX APOBEC3B SNCAIP CKMT1A PSD3 TAGLN LACTB VCAN GLTP WDR41 HMGA1 TSPAN4 DLL3 OSBPL5 HSP90AB1 CDCP1 HOXB8 SEC14L1 FBXO2 SH3GL2 ZNF493 RIBC2 ACOT8 MAPKAPK2 RBM24 C3orf62 VSIG1 FOXD1 NABP2 KCTD14 MAGEF1 PLAAT4 NOP14 ARL3 GRB7 COL7A1 FGF2 KYNU DNAJC14 SCGB2A2 PIDD1 LGALS8 CYP2S1 SNRK SLFN12 FAR2 ID4 SEPTIN6 NAT1 IRS1 COLEC11 OVOL1 FGFR1 IL31RA GSTM4 WASHC5 ZCCHC14 MST1R IVD MSRA CHM PCDHB10 CFAP300 PXDC1 SPART CEP41 DHRS2 BHMT EMP3 APOBEC3C FAN1 NTRK3 PHLDA2 ABCC2 HOXA2 PGBD1 ME3 EGR2 NME5 LY75 COL13A1 SLC26A11 ZNF467 NAP1L5 EHF SPARC PRPF40B PPM1A DCTN1 KRT14 CA9 LARP6 RAB38 SIM1 RUNX1 DAZAP1 CXCL1 ALKBH8 SUMO3 PDHX USP6NL CDH13 TNFSF10 GPX3 CCDC82 IFITM2 IL17D SLC35G2 TMEM139 GNAS ACADVL ACP3 TFPI2 DNAJC6 UBIAD1 GPC6 NRN1 RAB11FIP4 CD74 QPCT DZIP1 ALDH1A3 DDT QRFPR ARAP1 ATG5 TMEM129 HLA-E PLEK2 ENKD1 PDLIM4 TCEAL8 FAP PEX12 CNN3 UBE2E3 ITGB1BP1 CRISPLD1 HYPK BLOC1S2 SLC52A3 LRRC46 ZNF652 ARL14 CXADR IRF7 KBTBD8 THBD TUSC3 CLMP CPVL SEC14L2 ADM ATF7IP2 SPTSSB CD70 ZNHIT6 CD44 MT1E THOC7 AMPD3 SMOC2 CDC42EP5 COL4A1 SGCE NOTCH3 PCDHB13 RBM15B TOB1 RUFY3 GHDC LIPH CDK10 GLT8D2 VTCN1 INHBA UBTD1 PLS3 TMEM154 CKB TMEM98 GPRASP1 EML3 FFAR2 MTM1 CTIF WNT5A CYP2E1 CPQ TMT1A PICALM SGMS2 SIGLEC6 EFS SLC15A4 KRT17 TIMM29 TMEM11 EBF1 KRT6A SFXN3 SMAD1 DUSP5 TF PPP2R3A PLAC8 FBXO25 ACAD8 TRABD CUL4A SLC24A3 SLC27A3 SCNN1A MMRN2 MGAT1 CACHD1 GOLT1A RALGDS SIK2 GLMP EOGT RNASEH2B CADM1 CROT TNFAIP8 MBNL1 SOX11 SYT8 CTSZ CDC45 SFN IL15RA SFXN4 CXCL3 ZNF45 DPYSL4 PREX1 MATN2 TAS2R19 CREB5 PSMA7 SEC14L4 SERPINB9 PRICKLE2 MYO5A SMURF2 AKAP10 GSDME NRSN2 ABLIM1 PCDHB5 RAB20 KRT16 FBLN2 NDC1 PI3 GATM SOX2 CUL5 CAMKK2 AIF1L PLAT ADGRF4 UBE2Q2 KLF8 SLC20A2 HFE EAPP RBM8A GNS RHOF DHRS3 ALOX15B APBA3 PITPNM2 DARS1 TPM3 GINS4 SRPX2 NOVA1 BTG3 FOXI1 CEP15 KRT15 AQP3 FUOM DHX40 INA PLEKHG6 SLC6A15 SNX7 PSMD6 BCHE GALNT7 TSPAN33 TRAF3 EMC4 ASRGL1 MTFR1 GJB5 IL1B ABLIM3 ADGRF5 SH3BGRL3 SCEL PRKAR2B PTN DMTN CYP4X1 PITX1 PBRM1 CAVIN1 ZNF532 HSD17B7 CCND2 XBP1 C3orf52 SLC12A6 DLC1 HPS4 BRK1 STC2 HAPLN1 MMAA BMP1 SPINT1 PARVA H2AC13 RECK ATPAF1 PCDHB2 H4C11 GAS6 RNF207 PDGFD SERPINB1 PLOD2 ADAM22 ITGB6 DPP7 AFG2A P2RX5 ADAMTSL3 LOX CSTA SQOR SACK1F ACSF2 HBEGF ZNF655 SIRPA HLA-A GPR160 ISL1 PELO AXL ANXA8 ARID1A CCDC22 ARIH2 DGKZ POLR3H MTMR9 ANK2 BDNF RNF213 GNB4 GPR180 SHOX2 ITGB4 EML4 LCP1 FZD3 BCAR1 PIK3CD SERGEF IFT57 AFF4 BOK PAOX HMGA2 TMEM40 SGPP2 COMT ARAP3 ALDOC ADIRF NF1 ICMT MCC KCTD4 FLII SLC43A3 FAABTP CHID1 SLC49A4 MYD88 TUBGCP2 SPEF1 ZNF35 CHPT1 UBE3B SNTB1 HLA-B SPATA18 DHRS4 BCAT1 ENO2 RUNX3 LYNX1 ZNF445 TCF12 IL18 FERMT1 KLHDC1 SCHIP1 TIMP1 TTLL7 CPT2 CYP26B1 BMAL2 ZFP82 SH3TC1 DLX3 TMC6 EVI2A ID2 NKX3-1 CHI3L1 CLIP4 BCLAF3 MMD CD302 KRT23 POU4F1 HRAS INHBC EPN3 TRAK1 SLC31A2 ASAP1 METTL17 DNAAF4 SKAP1 STRN4 SGPP1 SH3TC2 FGFBP1 SLC2A13 PNPLA4 CAVIN3 HNRNPC ZNF197 NMNAT3 TES CMBL TFF1 RTKN P2RY2 CXCL2 TBC1D5 HK1 HMGB3 COQ4 CBLC RPUSD3 DDAH2 ZNF85 RPA3 EMP1 ZNF83 SYNM PXN TCF4 NSG1 PECAM1 CD82 MANSC1 PDXK FGD4 HDHD5 ZNF581 SLF2 MFSD1 SATB1 TTC4 MSX1 SNCG IFIT1 TACSTD2 B4GALT6 DAAM2 MAN1C1 UTP25 MAK16 ABHD14A RNF26 RPF2 TLR4 MOXD1 CKAP4 LXN ZIC1 MID1 HPGD SERPINB13 SLC35A3 TPCN2 ZNF512 GPX1 BCAM ALKBH3 TNFRSF10B MRPL48 STK32C CERK IDUA H3C6 TSPAN14 ABCA5 QDPR CSGALNACT1 PRKAA2 GRK3 B4GALNT2 DHCR24 RAC2 GCAT GLYR1 TOM1L1 MPZL2 PRRC1 STAT3 KCNH8 MOB3B IFNGR2 COL11A2 EPB41L4B P3H3 DSC3 RAB36 GSTM3 REPIN1 BOC KRT6B TP53I3 NFE2L3 PCDHGA1 SFRP1 GTF3C3 ITGA5 MMP14 AGMAT EGLN2 HOXB2 PTPRE NEK3 RNASE1 MRTO4 PHF10 SMCR8 TNS2 STK24 AKR7A3 PCDHB8 TUBB2B FOXO1 XDH LMO7 KRT5 GCSAM UBE4A COL18A1 FHL1 COL17A1 ULK2 COL1A1 CHST14 CCDC80 NNMT PEG10 HLA-DRA PSMB9 WBP1L RPS6KA2

Column: 1752-0509-4-67-S10.XLS-Sheet1-Additional_File_7_-_Summary_of_Kaplan-Meier_survival_analysis
Caption: patient survival in at least one of the two independent datasets (Additional Files 9, **10**)  Additional file 10Summary of Kaplan-Meier survival analysis. Results of the K-M analyses using multiple datasets  Click here for file
Genes (23): SYT8 TUSC3 LCP1 TNS4 MTMR9 LYAR FGFR1 SNRPN KCTD4 CLMP COL7A1 CCNA1 COL17A1 SFXN3 KRT17 SH3BGRL3 B3GALNT1 ELK3 TNFRSF10D OSBPL5 PSD3 SH3TC1 LMCD1

Column: 1752-0509-4-67-S4.XLS-Sheet1-Additional_File_4_-_List_of_1162_multi-dimensional_analysis_MDA_genes_altered_in_6_9_samples_by_any_DNA_mechanisms_with_concerted_change_in_gene_expression
Caption: ≤ 0.05, 6/9 was used for further analysis. Using this threshold, we found that **4**  Additional file 4List of 1162 multi-dimensional analysis (MDA) genes altered in 6/9 samples by any DNA mechanisms with concerted change in gene expression. A list of the 1162 genes identified by MDA. For each gene, the predominant status is listed. Description of the status is provided in the file  Click here for file
Genes (1138): DCAF16 ANTXR1 TTC14 SLC33A1 PDE8A NBL1 MFN1 LCP1 TESMIN CCNA1 C5orf22 MIS18A CTSD FAR2 ZBTB16 CTSB MAP2K6 THBS1 TAGLN GOSR2 ZEB2 RPL23 FHIT OSBPL5 HK2 HPCAL1 TSPAN5 DDX50 ARNT SLC35E4 RABEP1 DCAKD TFCP2L1 MAP4 SLC44A3 CHST3 CDK6 AZIN1 SUPT4H1 TGFB2 MAP2K7 NIPSNAP1 NDUFB8 RIF1 CXCL2 EMC3 ARIH2 TINCR KCNJ15 CD70 GNAS SMURF2 RTEL1 CRIP2 MAP4K5 TMEM80 PHF21B ASRGL1 BCL2 SRSF1 REEP1 ZNF569 TRIOBP KRT23 NF1 TNFRSF10D NAA15 MAPK13 CUL5 LPIN1 IFITM1 SGPP2 ZNF606 MCM4 DCTN1 LTAP1 ARV1 SDHC MSI2 HIPK2 TMEM267 SYNM CKB COPA SDC3 NCK1 AFTPH CES1 PCGF2 MCL1 FZD3 ARAP1 ISL1 C1orf198 CLCN6 GPRC5B LLGL1 PLPBP CLPP KDM5C PRKAA1 DDX52 QKI LYN STK3 IL18 BMAL1 MB USP34 BMP2K TACC1 STAT6 TBC1D8B AFDN RRP1B SOS2 RASSF1 TNS4 ASAP3 CAPG CCND2 ATAD2 NUP98 SELENOP ZNF264 FYTTD1 ESPN SFRP1 CRISPLD2 AUTS2 SNCA KYAT3 RBAK ARHGEF7 RSRP1 SH3GL2 LPP PCNX1 SH3TC1 FRMD4A LRBA PORCN CPNE3 CPS1 RNF6 HBEGF ZNF587 CCDC80 BMP7 ZNF202 HYPK ZFYVE16 OSGIN2 PXK PLAT LGALS8 THSD1 ARPC5 ANKRD10 FBXO2 GAB1 PRKX SOCS5 ZNF32 GNA15 MED1 ID2 TOP2A ELP5 B3GALNT2 SOD2 PALM2AKAP2 NBN TM4SF1 RNLS IL1R2 RANBP2 UCP2 GBP1 KHDRBS3 COL1A1 GSTM3 TRIM4 TNFSF10 ANGPT1 SPOP ISYNA1 TRAM1 C1QBP ST6GALNAC2 CLIC3 BTRC PSIP1 CXCL1 ITCH NR2F1 PGGT1B PPP4R3B RNF114 PAPPA TUSC3 TK2 TAF15 PSCA RAC2 DUSP1 GALC SLC2A9 CD55 RGS12 TMEM107 EME1 DLG1 MTFR1 CST6 DPYSL2 CPT2 GSN CTHRC1 SNCG TBC1D5 CHMP4C HSP90AB1 MSRA ARID1A SRPX LRATD1 AP2A2 CBR4 EXTL3 COL4A2 ZNF331 GRSF1 PNPLA4 SLC4A2 TMEM87A CDH13 WASHC5 PTGFRN EGR1 NKTR PIP5K1A SMAD5 EMP1 SNX24 KCTD6 ARMCX6 AP2S1 BBS7 MBP PTPN13 ABLIM3 DHX35 AFG2A SLC24A3 DLG4 AKAP10 HS3ST3A1 HDAC4 NAV2 PTGES CAB39L ARF6 WDR4 MBTD1 MAP2K3 MSS51 SBNO2 CBFB RIN1 WDR18 SLC75A1 RHOBTB2 KBTBD8 PSD3 MAPKAP1 IRF6 KRT5 FERMT1 LAMC2 TRIM21 CYBA DIS3 CNN2 MT1F CSNK1E PTPRG GNA11 MCMBP MYH10 FBLIM1 KDM6A NCBP3 CXCL8 PARVA XDH HORMAD1 SERTAD2 RERG CANX SLC2A10 C3orf62 ESRP1 EVI2B LAMB3 DPP7 GNA13 PITX1 CLIP4 CALML5 LIMCH1 ZNF140 LOX GLRB KRT6B APOBEC3C GNG12 HSPA2 SIKE1 NOTCH2 HTATIP2 TSPAN4 RNF19A TRIM8 DGKA EVI2A DHX9 BPTF FANCB SDAD1 FOSL1 HMGA2 SOX15 RNASEH2B PGK1 IGFBP2 TIMP3 SPART RECK MIA2 SRSF11 PPP2R5C HOXA1 BIK SLFN12 HSPA4 DZIP1 GALNT12 NOP14 GNL3L PCTP RAD1 SMAD4 KLHL8 FST PDZD8 CAAP1 UBA1 PRKAR2B GAS6 ASPH CCNE2 PAM COBLL1 FGFR1 TH ZNF395 GASK1B PRP4K WDR35 RIOK2 SLC26A11 MMAA FERMT2 ARMCX3 RADX RPLP2 MAGED4 RTKN NNT CHPT1 STS EDEM3 SEC23A RIPK2 LACTB2 EMC7 GRN RAB38 SUN1 KLK7 GJB3 ITGA5 NRG1 CA2 AKR7A3 SRM EPHB2 NNMT MT2A CSNK1A1 ABHD2 FOXC1 MMRN2 ELAVL2 EVA1C TENT5B HPS3 SAA1 VPS13B OVOL1 FAT2 TUBGCP3 PSME3 INPP5A TSR1 TLR3 TENT2 GSPT2 PLAGL1 GSTP1 LHFPL6 ALG5 SLC40A1 CHD2 CHST7 MZT2B HTATSF1 TRPS1 CD151 SAP30 PPP6R2 TSLIG3B HSD17B11 CDC14B SRRM1 HNRNPD ZFP28 ABLIM1 FOXA1 BEX2 SNAPC3 CAMK2N1 NKX3-1 ACAT1 BCAM TRPC1 SLC25A37 TP53INP1 MBD1 GJA3 ASAH1 BCL2L2 PLAC8 SEL1L CCDC22 BTBD7 COL4A6 SFN GJB2 UBE2L6 NIPBL B3GALNT1 TCF12 SHANK2 DSTYK HENMT1 TGFA NR1D2 ZNF83 SNRPF EMC2 HTRA1 SLC39A11 SMCR8 WDR13 HOXC10 ZNF644 MID1IP1 CBL TPM3 CEP15 PSEN1 GLYCTK FBXO16 PAOX KMT2A GPATCH2L RABIF MYLK IGFBP3 FAM167A SLC44A5 ALOX15B FOXF2 ACAT2 CHM LOXL1 DSG2 CNOT7 SLC39A8 EHD2 ACO1 KRT13 CALD1 AFF4 H2BC21 IL1A SLC1A3 GCFC2 DMD EFEMP1 MRTO4 SLC25A36 PRKD3 CYLD ARL14 TIAM2 MND1 SCARB2 DNAJC7 DLC1 EFHD1 SGMS2 ZC3H11A BCAR1 C14orf132 TRIM36 F3 SRGN GRPEL1 CPNE8 VPS26B TIMP1 DNAJB12 GLYR1 DAPP1 RHOG SIX1 U2AF1 DDX42 CNST FYB1 SYCP2 KCTD14 CBS PLIN3 CCNL1 PPP2R3A BRWD3 PDHB TPD52 MRPS5 ZNF35 ARAP2 PIGX ITGB4 B4GALT1 SFT2D1 ABCA1 ATP6AP2 ATRX CTBP1 ZSCAN18 AP1S2 CYBRD1 STXBP4 PANX1 PPM1A IL1B LAMP2 CTNNA1 TBL1X LMBR1 TPR USP25 AURKB LY75 EBAG9 PAFAH1B2 ZDHHC21 TNNI2 PNPLA6 RPS6KA2 YTHDC2 KRT17 PRKAA2 CEP83 UBE2L3 SCLT1 SFXN4 MAPK1 PHLDA1 AHCTF1 PDXK CLTA PLIN2 PHACTR2 ITPKB RDH10 PCSK7 CDCP1 MRPS15 CASK CLN8 NCOA2 NFIC CHD1L HNRNPU ZNF532 IGFBP7 SCML1 WFDC2 TRAPPC1 ZBED2 CYP4X1 ZCCHC7 ANOS1 GNB4 MTNAP1 ERLIN2 SEMA3C SSBP2 CLN5 PPA2 SPAG9 EMC1 ETV4 GOLGA4 STX16 GTF2F1 ZNF652 FBXO28 SPA17 CDKN2A WNT5A ALDH6A1 BUB3 GPAM CYP26B1 PPP3CA CKAP4 SEMA3F SERINC3 AKAP12 FBXL3 VEZF1 ITPRID2 ARHGEF10 SORBS2 RBM3 MBNL1 GDPD1 DARS1 SPATA18 TUT7 ITGA6 KLHL28 HDAC9 EBP SREBF1 H2AC18 LYAR EHF MICALL2 TMEM40 F11R DUSP7 TRIB1 SSR1 VCAN PACRGL PRR15L RANBP9 LHPP ESR1 GGPS1 PDLIM5 POLR2E GJB5 GPALPP1 FBXW7 FBN2 INHBC ACOT4 AXL SUPT20H XBP1 BCL9L KANK1 TXNIP SERPINE1 NOTCH3 MAX ZDHHC11 UHMK1 HSD17B1 QRFPR BAP1 SLC6A15 ATAD3A TMEM106B TAB3 VEPH1 RNF207 NMD3 DISP2 MOB3B CLCC1 ZDHHC14 SFXN3 COL17A1 SERP1 ARF1 ENG ATG5 SERPINA1 ZNF610 LCORL PEX2 SLC35A3 YIPF5 EREG AGPAT4 HOXB7 MAP3K7CL GEM PLAA RIT1 RBFOX2 SNRK PER1 PLCB4 KLHDC8B EIF4A2 MED9 VAMP2 CCDC32 WDR5B HOXB2 NUP54 NAB1 SNX7 MYBBP1A PTGS1 SCEL TGFBI BCL11A PTN GALNT10 UBE4B NDUFS7 ERAP1 CX3CL1 KLHL20 COL4A1 SUV39H1 TAF2 TNFAIP8 LY6K ARHGDIB NT5E SERGEF LPAR5 MOSPD1 CIRBP RNF26 HRAS CD302 CARD10 LRRFIP1 DDX3X KRT6A RBM26 CDCA7 RUFY3 ATP6V1C1 VEGFC TRAPPC6A GPR160 PPFIBP1 OTUD4 FLRT2 DUSP6 DAB2 ETNK1 DEPTOR PID1 TIA1 CCDC88A EMP3 EOGT LRRC34 PIK3R1 MT1E SNRPN BDNF RHEB NUDT12 SRI TAF1D NLRX1 SCNN1A ENAH SYT8 PCDHB2 ZNF215 DMPK COPS8 ALKBH8 KLF13 CAVIN1 DDIT4 BBS12 ANXA3 PTPRA ROR1 CASP1 BUD13 BHLHE40 SDC2 STIP1 CHID1 CASP4 UGGT2 PTX3 INPP5F PTEN ZIC1 UBE2D3 PRELID3B EIF3H TSPYL5 DFFA IFRD2 UBE2F CRTAP FAM114A1 PTPN12 RRM1 SUGT1 COL13A1 KCTD4 SLC35D1 STAT3 ZNF711 NFX1 ARHGAP24 ACOX2 CAVIN3 MXD4 PARP8 EXOSC7 KYNU KLF5 DENND2D THBD CBLC SP100 SYNE2 TMEFF2 THAP6 NKAPD1 TMEM256 PIDD1 WDR41 PNN RDX PPP1R3D CKMT1A PDZD2 STAU2 PLEKHF2 ANXA1 PGAP4 PLAU ACACA OSBPL3 EPRS1 SLC9B2 RPS6KA3 B9D1 PDLIM4 LETM2 TASOR PSMD10 RAB32 GNG11 KMT2C THOP1 CUZD1 TSPAN14 YWHAE SLC1A4 ABHD14A ZNF326 DHRS3 CTNND2 TFPI2 ID4 SAMHD1 ZNF638 PDZRN3 FGF2 CDV3 GDA ANKRD13C SYNJ2BP FGD1 BRCA2 DNMBP ZNF514 IL17RD BCCIP ZNF585A GPX1 HOXA9 EXOC5 DOCK5 B3GNT3 ALDH2 ZNF197 CLINT1 PRICKLE2 CLDN1 CTSZ VSIG1 SSU72 UTP23 SACK1A PPP1R3C BNC1 RAB34 TMC6 MAOA HNRNPUL1 ELK3 KRT14 TRIM59 PEG10 LEF1 PEMT DHX40 SIGMAR1 ZBTB48 LXN RAP2B USP48 CCDC91 RASGEF1A SOX9 SIRT6 GID4 PMP22 EGLN3 BRCA1 DSE ATM AFG2B GOLM2 ANXA5 ZNF655 LIG4 CXCL3 GLMP ACY1 CSTA GCHFR FH COCH DHX36 ARID1B LONRF1 ZNF512 EIF4EBP1 LMCD1 STC1 MATN2 SUZ12 UBXN8 LAPTM4B HOXA2 ARAP3 SH3TC2 CADM1 IL31RA NFIB RAB2A WWP1 QDPR ALS2CL ZFP82 ADSS1 ELL2 GSDME TMEM154 KLHL24 GOLGA8A GRPEL2 C19orf33 FLNB SERPINB13 INHBA FAP AMMECR1 ZFR GLT8D2 CAMK2D SRPX2 SNX16 CLDN3 COMMD2 CLDN4 TFDP2 DDAH1 FBXO38 IRF2BP2 CYP2R1 FDFT1 SDHAF3 ELF5 ARRDC1 COQ4 NAP1L4 BUB1 PCM1 AHNAK TLR4 AGPAT3 CYP27B1 MCC RAD21 SIAE CLMP TMEM260 POLR2L TAF1B TACC3 EFHD2 PHLDA2 CFLAR TFDP1 DERL1 WTAP ZNF207 DST PAPOLG ING2 PICALM NOL4L CD44 MAGEH1 NSUN7 COL7A1 MLF1 FBXO11 PRKAR2A GCNT2 SKP2 JOSD2 ANXA8 SACK1F CEP70 SCD CEP57 EPHA2 FAM117A CAVIN2 ACOX3 PDK4 ZNF467 GSTO1 MTMR9 PCGF3 GPSM2 PDE4D CDH1 GOLT1A FYRD1 KLF8 ISG20 PDS5B LARP1B JAM3 CHST2 C8orf76 ERICH1 RBM34 SERPINB8 TNFRSF10A PCDH7 TMEM63A ANKRD22 TLN1 USP4 AP3S1 SLC35F2 STX3 KDELR1 SERBP1 CRIM1 ARFGEF1 CNTN1 AGTRAP SH3KBP1 PSMD4 MKRN2 CDK10 ZNF570 MAN1A2 SPTAN1 WIPI1 PAQR7 MIEF2 GRAMD2B CDC5L MMP14 METTL4 EXD2 TOB1 XK NUP58 PRKAR1A SRCAP MED31 SH3BGRL3 CEACAM1 SEC24D NFKBIB CP TFE3 GNAI2 KLC1 PPP2R2A CARS2 SERPINB3 FN1 ZNF266
